Paper: PMC4803767
Gene lists read by software from the paper's tables and supplementary files (Rummagene). Names were converted to human gene symbols, whatever the organism studied; row order is not kept.

Column: main.nxml--Gene
Caption: both NextGene and Ion Reporter because the coverage of this region was 14 × (**Table 2**)  List of the mutations included in the present study and the results obtained with the different combinations of capture technique and analysis software, during the blind phaseIon ReporterCDKL5KCNQ2NHLRCCHRNB2KCNQ3UnknownMECP2GRIN2ASTXBP1FOXG1SCN1ACSTBNHLRC1
Genes (11): FOXG1, SCN1A, CDKL5, CSTB, KCNQ2, GRIN2A, CHRNB2, MECP2, NHLRC1, KCNQ3, STXBP1
